Paper: PMC10140049
Gene lists read by software from the paper's tables and supplementary files (Rummagene). Names were converted to human gene symbols, whatever the organism studied; row order is not kept.

Column: 41597_2023_2139_MOESM2_ESM.xlsx-Supplementary_Table_1-Unnamed_3
Caption: Supplementary Table 2
Genes (2067): FOXRED1, UPK1B, SLC38A10, PHF5A, NME1, GLRX3, NDUFB10, AJUBA, IST1, CSF1R, GSK3B, RDH11, C1QBP, PON2, GALNT13, APOA1, TSN, MYBPC1, HACL2, TPST1, CRAT, VPS36, SLC12A4, PRKCI, RAD1, UROS, HMGCL, NCSTN, COL1A2, UBE2M, SCUBE3, DSP, KLK4, DYNC1H1, GHITM, C8G, GALNT18, EFEMP2, PLA2G3, CNPY2, TAOK3, TMEM106A, TMEM91, CADM3, ENSA, FARSA, TGFBR2, GGACT, CRELD1, MYO18A, THUMPD1, SLC1A5, SUMF1, RPS21, CLEC10A, NAPA, LOX, PLIN2, PIK3C2G, SLC12A1, RSU1, LAMA3, IARS1, MAPK1, ST14, ATP6V1G3, KTN1, APLP2, COPS2, GSPT1, UBE2I, PKLR, DHDH, SLC3A2, ACE2, SEC13, MYO1D, ROBO3, MGAT5, PLA2G7, TNFRSF14, HPN, SVEP1, CRYGS, PDZK1, CYB5D2, RAB1B, QARS1, FAM174A, YPEL5, TM9SF2, PPP1R11, HPCAL1, MYH9, ACTN1, SRP54, TMED10, NAP1L1, NDUFA7, TUBB4A, OIT3, SGCA, TRNT1, FAAH, CHRD, CDS2, SLC39A4, NPC1, PRKAR1A, ARPC4, GLOD4, PEX11B, SUSD5, SERPIND1, APLP1, KISS1, COLEC10, FETUB, API5, EMC10, CCDC22, VTA1, RARRES2, FKBP1A, PPP2R1A, SGTA, PDS5A, AGR2, PLEC, ATP6V1F, DDAH1, NIPSNAP1, FXN, HDDC3, CAMP, HSDL2, YME1L1, LRP6, RAB4B, RAB27A, TGFBR3, FMR1, RAB18, BCAS1, CANT1, MDH1, HSPA1L, ICAM1, LAMP1, NDRG2, EIF3J, STOX2, DDX1, BCAN, CA4, FBXO3, NCBP1, MARS1, FNTA, CYSRT1, PRPF31, PDE5A, RBBP7, GHR, AIMP1, NDUFV1, ARIH1, AKR1B1, CRNN, NUP43, VNN1, LMAN1, TCP1, UBA2, HPD, DLD, YWHAG, PDGFRA, SNRPG, PDCD6IP, ITIH1, DRG1, HSD17B4, ACVR1, OPTN, ADD1, CLCA1, LECT2, MAP1LC3B, COX5B, RPL12, MGAT4A, SSB, CCDC124, EXOC8, SMIM1, TKFC, NRDC, UBA3, SLC10A3, SDC4, DPH3, RABIF, RP1, NCAM2, PPIA, JAK2, TM2D2, RPS13, FBXL20, CDH11, A1BG, VPS4A, ENPP2, NACA, AHSG, SPAG17, PGD, LRRC57, CD63, SARNP, SLC23A1, UPK2, TMEM59, ANK1, SCN2B, KALRN, RPL22, HAO2, SPINT1, SPOCK3, PAFAH1B1, DCN, AGAP1, STK25, SEC23IP, RHBDF2, RPL13A, IGFBP6, PEPD, ACOT11, ZNF12, MCCC2, TGM2, UBE2K, EEF1G, NEK9, AREG, KRT25, CRYZ, NUDT4, RPS3, CDH5, YWHAE, EPHA7, NHERF2, SCRN2, LAMB2, TNC, OLFM4, NMT1, APOOL, GALNT3, KLK10, SLC6A9, CCL8, PPM1H, ZNF185, AOC3, HP1BP3, PLS3, SERPINA3, VIL1, THTPA, CEL, CHID1, RAB5B, MRPS35, UPK1A, GSK3A, VSIG8, VCP, PM20D2, KLC4, HGD, CDH2, SLC39A14, PRMT1, ST8SIA4, LRP2, OLFML3, NCAN, IGSF5, LAYN, NEGR1, ZC3H15, CAPN5, METTL26, MEPE, ACOT8, EXOC1, COL5A3, PRPS2, PRPS1, PSMD3, GRB2, GOLM1, LIPG, ECM1, MASP1, IL1RAP, PRKG1, ENO3, MAP1S, NUDT5, PRKCZ, HJV, ARMC1, GAR1, COPB1, RPL19, RAD23A, MEGF6, VLDLR, IDUA, MAP3K7, MYDGF, TOLLIP, OPCML, H1-5, LGALS4, CSDE1, KRT8, S100A8, ILF2, STX11, KAZALD1, HABP2, GALNT6, ZC2HC1C, ARFIP1, AAMDC, GSTP1, RPS23, KRT1, THBS2, PCSK2, ALDH3A1, HRAS, SULT1C4, BCAT1, EIF6, PSME1, IDH3B, GP1BA, IGF2R, PSMB6, MYLK, PSMD8, MIA2, ACOT13, C8B, CGGBP1, LRIG2, UBE2L6, LAP3, RPN1, PDIA3, ACAN, IL6ST, RNPEP, LXN, ARHGEF16, ASL, APOC1, TSG101, ME2, RAB3IP, BRCC3, NUDT3, GALT, GNAO1, SLC44A4, HNRNPH3, RAB25, NIPSNAP2, GCHFR, PCBP2, SLC5A12, TPK1, C4BPA, SH3BGRL3, ACTR1B, FHL1, HAL, RAC1, ARPC5L, ADD3, PRDX2, ST3GAL2, PBLD, SERPINH1, CASP3, SERPINB7, GSR, CANX, IDS, PDCD6, RAB8A, IDH3A, DDAH2, UGGT1, ATP6V1H, ARHGAP18, S100A16, SHMT1, SNCG, EGF, DLGAP4, PRADC1, PSMF1, EXTL2, GSTO1, SMAP2, ARPC5, LIMA1, ATP5IF1, SPINT2, DAB2, THBS4, PLXDC2, MUC1, PSMD10, ENG, SUGP2, KYAT1, CNPY3, PSMD2, PSMC4, PA2G4, COMMD5, RBM8A, PI4KA, DPYSL2, RAB10, MINDY1, OS9, PSMB5, MCCC1, PCMT1, CRTAC1, EIF4A3, NUCB1, TMEM9B, ATP6V0C, CARHSP1, GCDH, GNAI2, ABI1, CCT2, TFPI2, CXCL16, USP11, KNG1, GNB4, TINAG, BCKDHB, SUCLG2, EFEMP1, CEP104, NCAM1, GYG1, WASHC2C, SRGAP2, PCDHGC3, ACP3, IMMT, FGL1, PGLYRP1, MIOX, MAGED2, CBX1, YARS1, CLU, DIAPH1, FGL2, RNF128, TMEM33, SMPD1, AGK, NDRG3, ACAT1, SEC24C, DHRS1, CDHR2, SCN3B, PTPN11, ALAD, HPRT1, CDH3, GCNT1, PRND, GOSR1, AKTIP, AFP, ZDHHC1, FKBP5, HSPD1, GSN, RAB9A, SPP2, KITLG, AP2B1, SEMA3G, AKAP12, POMGNT1, TSTD1, ANGPT4, SUSD6, MKRN2, RPL18A, PLTP, FUBP1, GPM6B, ICOSLG, PDCD10, IL33R, WARS2, CAPZA2, ITIH2, TLN1, RAB4A, HDHD2, PDIA4, PSME3, NPR1, FTH1, MYO1E, ADH5, TF, IGFBP5, PGLS, WDFY1, HS6ST2, JCHAIN, EPS15L1, EML4, MYL6, LSR, LSM6, FAT2, TMEM106B, LPP, TGFBR1, FGB, CRIP2, EIF3E, MEP1A, UQCRC2, UQCRC1, SRP9, B3GAT3, CDH1, MACF1, AHCYL2, F8, ARPC1B, URM1, VPS25, HNRNPH1, RPGRIP1L, FXYD2, FAM234B, CAT, NECTIN1, PLEKHO2, MLEC, PSMD11, FKBP15, FBN1, RAB34, RFESD, QDPR, FUCA1, NNMT, CEACAM16, RPS6KA1, CILP2, RANGAP1, CSNK2B, PCID2, FIS1, SNX17, ABHD14B, TUBB4B, ACTG1, KRT13, ARRDC1, ARHGEF10L, NDUFS2, CHCHD4, FLII, KIAA0040, TIE1, HMCN1, SYCN, AARS1, PRKCD, RALB, FGFR1, FNBP1L, EXOC4, VIM, VASP, CIB1, APOC3, SFN, SMS, LNPEP, HADHA, MIOS, NOTCH2, EIF1AX, KARS1, PSMD6, QPCT, EDN3, RPL9, ADAM15, ACP5, PLEKHA5, LMNA, RPL18, EIF2S3, ARFGAP1, SRSF1, NEDD8, HSD17B14, UPK3B, AQP1, ACAA1, TMEM25, BDH2, LARS1, LAMB1, TMEM132A, FCER2, MUC5B, TXNRD1, CTSB, FGFR3, RAVER1, SPARCL1, KRT10, PARK7, RPAP3, IPO7, CTDSP1, PDGFA, PITHD1, NF2, PPM1L, KERA, PLOD2, CLN5, SMC3, SART1, YWHAQ, ARSG, PDIA2, KRT73, FBLN1, RAB11B, CSTF2, PIP4K2A, ITGA2, FLNB, PCDH9, NONO, CBFB, CSPP1, PPP2R1B, EIF3B, ADGRF1, CBX5, ATP5PO, USP15, ANXA8L1, MCM7, PPCS, GDA, WBP1, RBP2, PRKCE, CRIP1, SYNJ2BP, PTGES2, MTFP1, ITIH5, IL13RA2, CAP1, GGT6, GNB1, GNPNAT1, SCAMP2, ACVR2A, HDAC6, HNRNPK, FLT1, ARHGAP1, RAB7A, CHODL, CBLIF, AGXT2, L1CAM, SLC27A2, WDR11, CASTOR1, KIF13A, SDCBP, SRD5A1, SLC13A3, ENTPD5, UBL7, AK1, VPS45, UFD1, LAMA4, PICALM, THY1, TPMT, TCIRG1, TBC1D23, NDRG1, COL5A2, MSN, ACTR2, FABP9, TMEM256, PLOD3, UBAP2L, LCMT1, HMGB2, EEF2, MACROH2A1, COPE, PTPN13, PRKDC, CISD2, PTK7, CFHR5, MAN2B1, B2M, LTF, PRR15, CRYM, SWAP70, VASN, ECHDC1, CS, CUL2, VEGFC, UGDH, COXFA4, APMAP, SRSF5, BTNL9, SERPINB5, GRIFIN, P2RX4, ABHD12, MATN3, P4HB, TOMM40, HPGD, PROM1, PGGHG, EFNA3, CHST3, COPZ2, DNAJB4, ARL6IP5, CRYAB, SMOC1, ADCY9, RPL5, CBR3, OSGEP, COPG1, KRT26, UBE2R2, YES1, STRADB, LYN, CHCHD1, ITGA1, RPS26, HMCN2, FABP3, UBXN4, MET, STARD10, DPT, IFNGR1, SCAMP3, TBCB, CRYBA4, LONP1, GCAT, CADM2, FILIP1, CSNK2A1, PC, SFXN2, COL6A3, SERPINB10, ALDOB, ATP6V1B2, MRAS, ABHD11, IL36G, GTPBP1, GALNT1, NUTF2, RPL24, CA6, INPP1, ATP6V0A1, DHX15, FAM81A, AZGP1, NEK7, PGAM5, NTM, NNT, QSOX2, XPO7, APOH, MTREX, LRRN1, RAB1A, CTPS2, CYB5R1, VPS53, FARSB, RALA, DNASE1, FAP, PDLIM5, EIF3G, PLG, CSNK1A1, RECK, TRIR, SDR39U1, PNLIPRP1, VPS4B, ANGPTL3, DGCR2, CLTC, FLNA, NRAS, LSM2, PCP4, SLC4A4, SIRPA, BCAR1, SGCD, RBM12, KPNB1, PCCA, MFSD6, NPL, HAGH, INSR, PSMD1, CASP14, BLVRB, SNRPD1, NAXE, NSFL1C, LAMP3, SCAMP5, NECAP1, EPHA1, CLYBL, FOLH1, SF3A3, SLK, PSMC5, ST3GAL6, SPTA1, UQCRFS1, CHST12, COMTD1, IDO1, AVP, ADO, ANXA9, VTN, PMM2, RAB5C, MANEA, SUSD1, PPP1R12A, H1-10, ENO2, EIF5A, C1GALT1C1, OAS1, ATP5F1C, NDUFA13, GPX1, CALCOCO2, CDH20, HYAL1, IAPP, HEXA, RPS5, CAMK2D, RABL6, PSMA2, TREM1, CEPT1, CCS, PLXNB1, SPTLC1, ALOX15, SLC35F6, DCTN4, BAX, SERPINA7, HGFAC, GOLPH3L, EFNA5, CLINT1, RALY, CXCL10, MSTN, OTUB1, FHIT, CYC1, PCCB, GALNS, EPHB4, POF1B, ATP1A1, TSPAN6, MASP2, PCK1, ACAT2, FUNDC2, PNPO, S100A2, AK2, NUDT9, UNC45A, PAFAH2, DNAJC13, GLRX, PCDHB16, PSMB2, USP2, DLAT, PTMA, TBX19, PTPN6, THBS3, IL36RN, MGAM2, MBL2, LAMTOR3, AQP2, STK24, ITFG1, AGL, PTPRM, HSPA13, HADHB, PIK3R1, SIRT5, SLMAP, CRIM1, ENPP6, CX3CL1, ALDH6A1, GALNT17, RYK, CLTA, SELENOF, HIBCH, STAT1, FGG, JPT2, SYTL2, STAP1, GUCA2B, GANAB, FMNL3, RNASE9, SLC25A13, ENPP4, CD82, RABGGTA, STOML2, KRT3, USP4, DCXR, EPRS1, SELENOI, PARVA, CA2, FOLR1, MYO1B, NRP2, KIAA1217, ATF6B, VAT1, OTOR, SLC5A11, PIGR, EEF1B2, DDR2, PLEKHB2, TMIGD1, TMEM106C, PDCD4, MPO, SERPINB12, RHEB, PDK3, NAE1, TAGLN, DNASE1L1, ITCH, GOT1, CYFIP2, JAM2, SEC61G, LMAN2, SF3A1, GNAI3, HSD11B1, TNFRSF11A, PDXDC1, SULT1B1, RPS28, CUBN, MAMDC2, GDI1, SDR16C5, HSPA4, U2AF2, SUMO1, RPL15, A2ML1, ACE, PSMA6, EIF2A, LPL, DAPP1, RPS6KA3, SLC6A19, CD48, PNP, LRRFIP2, IGFBP7, SAMM50, CMAS, CCN3, SERPINB9, PRRG2, BTF3L4, CHRDL1, SQOR, FAH, CTSD, PPFIBP1, APPL1, LUC7L3, OTUD6B, RPL13, BAG5, PPP1CC, SEMA6A, SHTN1, BCHE, ACOX1, QPRT, MYRF, ARHGEF12, PFAS, RMDN1, CPA5, GYPA, NPC1L1, CRISPLD2, VAPB, SORD, ACADVL, MCAM, VBP1, BHMT, IL18BP, PACSIN3, GABARAPL2, MTHFD1, NAGLU, PTPRJ, IFI30, BCL2L13, CTSS, SELENBP1, MAPK9, RDH12, UBE2A, PTPRN, LY6H, EHD3, NIBAN2, FABP6, USO1, EFTUD2, RPS11, UBE2L3, ILF3, CD86, GAPDHS, ST6GAL1, MMP19, EZR, UCHL3, HIKESHI, CRABP2, FKBP11, SENP8, STT3B, FLOT1, CNDP1, RAN, SRSF7, CFB, UQCRH, RASA1, NDUFB3, PRMT5, PRUNE1, TUBA4A, YWHAH, NAPG, PPP3CB, NEU1, TIMP1, OXR1, ACAD11, MCU, RDX, AP2A2, ANXA4, EML2, CDH16, EIF3L, LUC7L2, KLK2, PLD3, FAF1, PHYHIPL, F10, RCSD1, HEBP2, PDGFRL, GNPTG, ATP6V1A, HYI, CLDN10, PITPNA, PTER, VPS33A, EMILIN3, PGLYRP2, ITGAM, ADGRL2, SCPEP1, TUBB, SRPRB, PROCR, AIMP2, PCTP, NECAP2, GOLGA3, NBEAL2, PDHB, APOB, VWA1, SH3GLB2, NT5C3A, RALGAPA2, IRF6, MTRES1, CHCHD2, PTPN12, LRP1, HSPG2, DRG2, HNRNPDL, CORO1A, TMED2, DPEP1, SLC4A1, SCRN1, NDUFC2, LYPD3, NCK2, LSM12, NR2C2AP, DPP7, CIRBP, SYAP1, NAP1L4, ATP2B1, HAAO, NUDT2, SF3B1, COL6A1, SLC6A14, XPO1, SRSF9, TRAPPC3, PMVK, CPB2, VIPAS39, DPP3, GMFG, DECR1, ASPDH, LEAP2, ATP6V0D1, COMP, PUF60, RAB3D, SCGB1A1, CA13, SCAMP1, HNRNPA2B1, TTN, WARS1, DBI, PHPT1, ALCAM, SAE1, CIAO1, TPM3, ABRACL, EPN2, LGMN, RPL10, LYPLAL1, CPT1A, MRPS31, PAXX, MYO5B, GPX5, POFUT4, CROT, ATRN, CDCP1, GYS1, HMGA1, MTAP, SLC22A8, MAPK14, DCHS1, GSTZ1, PRPF8, PPL, PLXNA2, DEFB1, PSMD9, CCL23, SEPHS1, AXL, APPL2, AKT1S1, CDH13, S100A14, ALDH8A1, CUTA, GPX3, EHD4, MYOF, FBLN7, PLA2G15, PRDX4, CFH, CARMIL1, APEH, SH3BGRL, MME, NDUFB11, HNRNPUL2, MVP, HSD3B7, CFI, HP, GBA1, KRT31, AKAP8, ADGRG1, LRRC15, MMRN1, HSP90B1, RARS1, IL6R, GLO1, SGSH, SRRT, PCOLCE, F9, CA1, KRT85, BZW1, ESAM, PI15, CNN2, ANXA13, RUVBL2, VSIG4, SMPDL3A, LLGL1, MIEN1, SPTBN2, MPZL2, RAB23, UBA7, SDSL, NOP56, TPP1, ALDH1B1, CSRP1, NAGA, LSM5, PDE6D, DES, PCDH1, APOA4, DIABLO, SLC5A1, HK1, SMTN, KPNA1, HNRNPR, MAN2A2, PLAA, LY6D, CCN1, RPS20, CD55, UMPS, ARFGEF1, DDX6, HSD17B10, RTN4RL1, CNPY4, BTG4, PSMC2, VPS11, CTSE, TGM3, LOXL3, PHYHD1, NRXN1, SEC31A, STX7, CD40, OCIAD1, IDH1, RHOA, RNF13, ACSL1, CTSL, SLC45A2, ALDH16A1, SPR, RGN, CP, SEC23A, MOCS2, PIP5K1A, SLC34A1, CUL1, ANKRD13D, RAP1A, CHMP2A, ACOT7, SF3B6, LIN7C, CSNK1D, CLIP1, CRYL1, GAS6, MGAT4B, SLC7A8, AP1B1, MGST3, AP1S1, NUDC, MLYCD, MPC2, JUP, UBE2H, SPTAN1, TRIM56, ASPN, TMOD1, MAOB, FLNC, CCDC93, ERBB4, CHPT1, MON1B, GNA14, EIF4A2, DDX39B, SERPINE1, CKMT1A, RETN, STAT3, EIF4B, VPS26A, JAG1, SNRNP200, CARD9, DGUOK, DCTN1, SERPINB8, HDLBP, CD209, MOG, MYH10, CA10, PGK1, HMGB1, COL12A1, ELANE, EIF2B4, TOM1L1, RPL7A, DMKN, ATP6V0A4, RTCB, TPT1, FAM20C, GLYCTK, PPP6R3, ANGPTL2, GLUL, ASGR2, PRSS53, CDC37, MMP9, GRIPAP1, PSMD12, XYLT1, TPR, MFAP5, SPARC, DYRK2, SDHA, ADK, ADH4, SLC6A18, DPY30, SERPINA4, PLCB3, UNC5C, PKD1, IL2RG, PRAM1, SLC25A3, FN1, QSOX1, RRM1, RNF114, VAMP8, ITGB1, ECM2, NTN4, PSMB3, PYGL, KIF3A, SERPINF1, FBP1, ANXA5, GP2, GLT8D1, CGN, EXOC2, ACTN4, GPLD1, MYO6, PIR, BAZ2B, SLC12A3, MAT2B, COCH, DNAJB1, UBR4, GAN, C3, PPP6R1, GCN1, CDH23, QPCTL, ALDOC, CLIC2, HHAT, SFTPD, ATIC, KIF5B, CAPS, TAGLN3, PSMB4, ADD2, GGCT, SHBG, GORASP2, ATL3, SUCLG1, RNF121, PKN1, ANXA2, SEMA5A, GLTP, FABP1, KRT17, MILR1, PLXNB2, AGRN, GMPPA, AHNAK, WASF2, TRMT112, COPB2, ISCA2, VIP, KRT79, KYAT3, SULT1A1, OTULIN, VPS26C, TPP2, SLC8A1, KYNU, KRT71, DBT, SIL1, AP2A1, DIRAS2, EIPR1, LZTFL1, ATP6V1C1, SDR9C7, ATOX1, UEVLD, HNRNPM, TIGIT, FZD9, SDC1, TOR1B, TAF10, RBX1, SLC5A2, SERINC5, RAP2C, AUH, RAP1B, ALDOA, MINK1, NDUFV3, BORCS7, GPM6A, PFDN2, KRT86, AP2M1, FLRT3, ELSPBP1, METAP2, AMBP, GUSB, SLC2A2, IL1R1, GPC3, KRT9, S100A13, DPP10, PSMB7, TM9SF3, TCN1, TTC1, HNRNPL, KRT23, RHOF, ANGPTL7, FGFR2, PCDH18, CPQ, CCT3, THBD, ATP6V1E1, ALDH18A1, CMC1, ATP6V1B1, RPS25, GMPR2, CTNND1, KRAS, PSMG3, LPCAT2, F2, WASHC4, WFDC2, EPN3, FKBP3, DDX5, MST1, CLEC18C, TTR, TNXB, CPNE8, DLG1, PSME2, F13B, SLC22A13, SLITRK2, GRHPR, CAPRIN1, PBDC1, CEACAM1, NDUFA2, NRBP1, PDAP1, SFXN1, NUMA1, LASP1, CUL4A, ENOPH1, RELT, EEF1D, LALBA, MVB12A, ITIH4, GMPPB, SEC23B, IGBP1, FAM3D, CDH10, BLMH, RBM39, CD44, IQGAP1, ARCN1, SEMA3F, ARPP19, DNASE1L3, LAMP5, SLC25A1, GALNT12, CAPZA1, COPS4, CNTN3, STAB1, HAVCR1, GSTK1, RAB13, CD7, OPA1, MAP4, BCCIP, PRKAG1, TMEM40, CHP1, GPRC5A, ETHE1, HUWE1, ANXA10, ETFDH, TAX1BP1, PSMA5, RPL27, GLA, GALE, VPS35, SERBP1, AFM, LAMTOR2, PROC, TP53I13, AGMO, B4GALT3, RWDD1, SSBP1, OAT, CLDN20, CHMP1A, PHB2, CHMP4B, SERPINB6, GOLGA5, ACTR1A, TPBG, ESD, TNFRSF1B, ANGPTL1, MYL1, RPL30, S100A9, CTNNA1, CKB, FERMT3, CNDP2, VPS37D, CAB39L, LTBP4, NAGK, EIF2S1, BGN, SLC35F2, ALDH1A1, EIF2S2, PRRC1, KRT2, EDF1, RPL8, ASPSCR1, LTA4H, SF3B3, ICAM3, THRAP3, CNOT1, STK4, BBS1, HSD17B12, TOGARAM1, PPM1A, LDHA, EPOR, AIF1, ANGPT2, ATP1B1, CLIC5, SSH3, LBP, LY96, SERPINI1, PTPA, PHYKPL, PLEKHA1, ARPC1A, HBM, RPL6, GPHN, MMP14, VPS51, MAT2A, TFF2, PTPRG, RAD23B, ITGB5, SSR4, SLC30A7, CHST7, NECTIN2, ATP2B4, GET3, RBP4, JPT1, SEMA4D, ACADSB, SMPDL3B, FDPS, PTGR1, VPS29, TPD52L2, HRG, RTKN, ACP2, CAPZB, PRRC2C, LETM1, MBLAC2, FSHB, CDC37L1, PRDX1, TPI1, PGM2, CLSTN3, FCSK, CKAP5, GSS, LAIR1, DNAJC9, ALB, MIA3, MPST, TCN2, FGF9, NEO1, GNG12, DYNLL2, RET, LGALS1, DCTN2, ITGB2, KIF23, TGM1, VCPIP1, TCEA1, PCYOX1, TMEM43, PVRIG, TJP3, SLC25A12, LCN2, SLC25A11, FBXO7, CCM2, GGT1, CELA1, CD163, UBFD1, NHERF1, SCFD1, YIPF3, TMEM51, LRPPRC, ARL3, BCAM, CLTB, PAICS, USP7, SLC17A3, CFL1, DHODH, GLB1L, UMOD, WIPF2, GALC, MAP2, CPXM1, MITD1, RAC2, FKBP2, HPX, LANCL1, CHST14, CD109, CPA1, BCAT2, WBP2, CCT7, GOT2, C2, RCN3, CSTA, PHACTR4, CPN2, HADH, LRRN4, AP3B1, CHKB, DSC1, BANF1, PCNA, RPS18, NFS1, SLC22A12, MGAT2, ASS1, RPRD1B, ATP6AP1, SEMA6C, VSIG10L, RAB43, EIF3D, RAB11FIP5, LRP10, C2CD5, GALK1, UBLCP1, SLIT2, SLC5A8, RPTOR, ETFA, CYCS, CST6, RPS8, AHSA1, PTH1R, SRL, SPACA1, PLS1, BPNT1, DLK2, EMC7, MYOC, MYH14, STIM1, RAB14, NDUFA8, CD226, POLR2G, ANXA1, FN3KRP, ART3, UPB1, DNM2, DAG1, LYVE1, PSMB1, C3AR1, GAP43, FAM3C, DDB1, EFCAB14, TIAL1, TPM4, ATP5F1B, BCLAF1, B3GNT2, UPK3A, SYTL5, ANGPT1, LRRK2, PSMD7, ACLY, SULT1C2, MAPK1IP1L, GLB1, GLMP, EMILIN1, TMPO, UBQLN1, ERGIC3, ARHGDIB, LIMS1, LRP5, SEPTIN8, SLC5A10, UBXN1, SERPINA1, PIK3C3, CTSC, UPF1, SELL, LUC7L, CLMN, STXBP2, WASHC5, ELOC, ATP5F1D, ACACA, TMEM222, ACTB, TMED7, LUM, GMFB, FGF16, VCAM1, DLK1, HARS1, COPG2, DDX46, CLIC1, SLC16A1, RRAS2, SCARB2, PIP, PRKCSH, KCNK5, TINAGL1, LSP1, PGAM2, LHPP, UBE2V1, CLEC14A, CARS1, VPS37B, FBLN2, MECR, SPTBN1, S100P, CD5L, ARG1, ARL8B, RHOC, TNNI1, BLVRA, GPI, COPS7A, SLC6A6, NDUFV2, MGST1, DYNC1I2, ADGRG6, RRAS, ATP8B1, INHA, PPP2R2A, CGREF1, CYB5R4, LAMA1, HRC, GNPDA1, GP1BB, APOA2, ATP6V1C2, GK, CD74, ZDBF2, PSMD13, UROD, ANPEP, GGA3, NAPSA, ROR1, NTRK1, RNASE10, ERLEC1, AIFM1, PPP1CA, BAG6, UGP2, ZFYVE19, CSPG4, LMO7, MT2A, HNRNPF, SNAP23, HSPA8, SUPT5H, CA9, SLC26A4, EVI2B, CNTN4, ARF4, FGGY, MICU2, PTPRF, VAMP3, CBX3, C5AR1, TSPAN8, TAX1BP3, TSC22D2, PSMD4, GPR68, PPP1R9A, NCF2, HINT2, FKBP4, GARS1, MATR3, DNPEP, COLEC12, EIF3M, PPP1R2, UQCC2
